Paper: PMC11833874
Source: Rummagene, which extracts columns of genes from supplementary tables. Genes are given as human symbols even where the study used another organism, and not in the table's order.

Column: jo4c03119_si_001.pdf-43-OH_O
Genes (6): FUT1 MAP3K14 RPS16 RPS17 RPS18 RPS19
